Paper: PMC11607480
Source: Rummagene, which extracts columns of genes from supplementary tables. Genes are given as human symbols even where the study used another organism, and not in the table's order.

Column: openreseurope-4-19279.nxml-Table_2-Unnamed_0
Genes (3): BCL2A1 CTSH HMSD
